Paper: PMC6906516
Source: Rummagene, which extracts columns of genes from supplementary tables. Genes are given as human symbols even where the study used another organism, and not in the table's order.

Column: 41598_2019_Article_53620.nxml--Clusters
Caption: 2H (one cluster), 3H (three clusters), 5H (one cluster), and 7H (four clusters) (Table **6**)  The QTL clusters simultaneously affecting several traits in this studyC1C2C3C4C5C6C7C8C9C10C11
Genes (8): C12orf57, C2, C3, C4A, C5, C6, C7, C9
